Paper: PMC10025454 (part 4 of 4)
Gene lists read by software from the paper's tables and supplementary files (Rummagene). Names were converted to human gene symbols, whatever the organism studied; row order is not kept.

Column: mmc7.xlsx-lymphoid-Supplementary_Table_S6_Genes_found_differentially_expressed_between_trans-male_and_cis-female_samples_for_each_cell_type_related_to_Figures_2-7
Genes (2059): AATF ABCA7 ABCB1 ABCC4 ABCD2 ABCD3 ABHD17A ABHD17B ABHD3 ABI1 ABR ACACA ACACB ACAD11 ACADVL ACAP1 ACAP2 ACIN1 ACSF3 ACSL4 ACTG1 ACTR10 ACTR3 ACVR1 ACVR2A ACYP2 ADA2 ADAM10 ADAM19 ADAMTS17 ADCY9 ADD3 ADGRE5 ADIPOR2 ADPGK AEBP2 AFAP1 AFDN AFF1 AFF3 AFG2A AGK AGO3 AGO4 AGPAT3 AGPS AGTPBP1 AHCTF1 AHNAK AK3 AKAP13 AKAP7 AKAP8 AKAP8L AKAP9 AKNA AKT3 ALCAM AMMECR1 ANAPC10 ANAPC5 ANK3 ANKIB1 ANKLE2 ANKRD13A ANKRD13D ANKRD17 ANKRD26 ANKRD28 ANKRD30A ANKRD36 ANKRD36C ANKRD44 ANKS1A ANKZF1 ANP32A ANTXR2 ANXA11 ANXA6 AOAH AP2A1 AP2A2 AP2B1 AP3B1 AP3D1 AP3S1 AP3S2 AP4E1 APBA2 APBB1IP APBB2 APC API5 APP APPL2 APTX ARAP2 ARB2A ARFGEF1 ARGLU1 ARHGAP10 ARHGAP12 ARHGAP15 ARHGAP18 ARHGAP26 ARHGAP30 ARHGAP31 ARHGAP35 ARHGAP4 ARHGAP45 ARHGAP5 ARHGAP9 ARHGEF1 ARHGEF12 ARHGEF18 ARHGEF2 ARHGEF3 ARHGEF6 ARHGEF9 ARID1A ARID1B ARID4A ARID4B ARID5A ARK2N ARL15 ARL17B ARL4C ARL5A ARL8B ARMC2 ARPC2 ARRB1 ARRDC3 ARSB ARSG ASB3 ASCC1 ASCC3 ASPH ASXL1 ATAD1 ATE1 ATF2 ATF6 ATF6B ATF7 ATF7IP ATF7IP2 ATG14 ATG16L1 ATG16L2 ATG5 ATL2 ATP10A ATP11A ATP11B ATP11C ATP1B3 ATP2A3 ATP2C1 ATP8A1 ATXN1 ATXN10 ATXN2L ATXN3 ATXN7 ATXN7L1 AUH AXIN1 AZGP1 B2M B4GALT1 B4GALT5 BABAM2 BANP BAZ1A BAZ1B BAZ2A BBS9 BBX BCAS4 BCKDHB BCL2 BCL2L1 BCL2L13 BCR BICDL1 BIN2 BIRC3 BIRC6 BLMH BLTP1 BMPR2 BNIP2 BPTF BRD4 BRD7 BRD9 BRF1 BRWD1 BRWD3 BSDC1 BTBD10 BTD BTG1 C19orf25 C1GALT1 C2CD5 C9orf85 CA5B CALM1 CAMK1D CAMK2D CAMK2G CAMK4 CAP1 CAPN2 CAPN7 CAPRIN1 CAPRIN2 CAPZB CARMIL1 CARNMT1 CARS1 CARS2 CASK CASP8AP2 CASS4 CAST CATSPERB CBLB CBR4 CBX7 CCAR1 CCDC144A CCDC146 CCDC18 CCDC57 CCDC6 CCDC66 CCDC69 CCDC7 CCDC82 CCDC88A CCDC88B CCDC91 CCDC93 CCL5 CCM2 CCND2 CCND3 CCNH CCNK CCNL2 CCSER2 CD2 CD226 CD28 CD2AP CD37 CD3E CD44 CD46 CD47 CD48 CD53 CD58 CD6 CD69 CD74 CD84 CD96 CDC14A CDC16 CDC27 CDC37 CDC42 CDC42SE1 CDC42SE2 CDC73 CDIN1 CDK11B CDK14 CDK5RAP3 CDK6 CDKAL1 CDR2 CDV3 CDYL2 CEBPZ CELF2 CENPP CEP128 CEP170 CEP192 CEP43 CEP68 CEP85L CERK CERS4 CERS6 CFAP44 CFDP1 CFLAR CHD1 CHD3 CHD4 CHD9 CHIC1 CHIC2 CHKB CHM CHORDC1 CHPT1 CHST11 CHST12 CHSY1 CIRBP CIRSR CKLF CLASP1 CLASRP CLEC16A CLEC2D CLIC5 CLIP1 CLIP4 CLK1 CLK4 CLSTN1 CLTC CMC1 CMSS1 CMTM7 CMTM8 CNOT4 CNST COG4 COG5 COMMD10 COP1 COPB1 CORO1A COTL1 COX10 COX19 CPD CPLANE1 CPNE1 CPQ CPSF7 CPT1A CRADD CREB3L2 CREBBP CREM CRIM1 CRK CRTC1 CRYBG1 CRYZL1 CSAD CSDE1 CSE1L CSGALNACT1 CSK CSNK1D CSNK1G2 CSNK1G3 CSTF3 CTBP1 CTNND1 CTSC CUL1 CUL3 CWC27 CXCR4 CYBA CYBC1 CYFIP2 CYP20A1 CYRIB CYTH3 CYTIP D2HGDH DACH1 DAP3 DAZAP1 DCAF5 DCAF6 DCAF8 DCAKD DCUN1D1 DDB2 DDHD1 DDX17 DDX21 DDX24 DDX39B DDX3X DDX42 DDX46 DDX60 DDX60L DECR1 DEF6 DEK DENND1B DENND4C DENND6A DENR DEPDC5 DERL1 DGCR2 DGKA DGKH DGKZ DGLUCY DHRS3 DHRSX DHX8 DIAPH1 DIP2A DIP2B DIPK1A DISC1 DLG1 DLG2 DLGAP4 DMD DMTF1 DNAH1 DNAJA1 DNAJB1 DNAJB14 DNAJC1 DNAJC10 DNAJC11 DNAJC3 DNAJC5 DNAJC7 DNASE1 DNHD1 DNM2 DNMT1 DNMT3A DOCK10 DOCK11 DOCK2 DOCK7 DOCK8 DOP1A DOP1B DPM1 DPP4 DPP9 DPYD DST DTD1 DTHD1 DTNBP1 DUSP1 DUSP16 DYM DYNC1LI2 DYNLT1 DYRK1A DZIP3 EAPP EBF1 ECD ECE1 ECHDC1 ECHDC2 EDEM3 EEF1A1 EEF1D EEF2K EEIG1 EFR3A EFTUD2 EGLN1 EGR1 EHBP1 EHBP1L1 EIF1 EIF2AK3 EIF2B3 EIF2S3 EIF3B EIF3H EIF4A1 EIF4A2 EIF4E3 EIF5 EIF5B EIPR1 ELAVL1 ELF1 ELL ELL2 ELOVL5 ELOVL6 ELP2 ELP4 EMB EML2 EMSY ENOSF1 ENOX2 ENSA ENTPD4 EP400 EPC1 EPS15 EPS15L1 EPSTI1 ERAP1 ERAP2 ERBB4 ERBIN ERCC3 ERCC5 ERCC6L2 ERGIC2 ERI3 ERN1 ERO1B ERP44 ESR1 ESR2 ETF1 ETFA ETNK1 ETS1 ETV6 EVL EWSR1 EXD3 EXOC1 EXOC2 EXOC4 EXOC6 EXOC6B EXOSC10 EZR FAAH2 FAM111A FAM117A FAM13A FAM177A1 FAM193A FAM193B FAM222B FAM3C FAM53B FAR2 FARS2 FARSB FBH1 FBRSL1 FBXL17 FBXL20 FBXL4 FBXO28 FBXO32 FBXO38 FBXO7 FBXW11 FBXW4 FBXW7 FBXW8 FCHSD2 FCMR FDFT1 FER FGFR1OP2 FGGY FHIP2A FIG4 FIP1L1 FKBP5 FLI1 FLNA FLNB FLOT2 FMN1 FMNL1 FMR1 FNBP1 FNBP4 FNDC3A FNDC3B FOCAD FOS FOSB FOXK1 FOXK2 FOXN2 FOXO1 FOXO3 FRA10AC1 FRMD4A FRYL FUBP1 FXR1 FXYD5 FYB1 FYCO1 FYN GAB2 GAB3 GAK GALK2 GALM GALNT10 GALNT11 GALNT2 GARRE1 GATA3 GATAD2A GATAD2B GBP5 GCC2 GCNT1 GDAP2 GFOD1 GGA1 GGA2 GIGYF1 GIMAP5 GLCCI1 GLG1 GLIPR1 GLMN GLS GLUD1 GLYR1 GMDS GMFG GNA12 GNA13 GNAI2 GNAO1 GNAQ GNB1 GNB5 GNG2 GNG7 GNPTAB GOLGA3 GOLGA4 GOLGA8A GOLGA8B GOLGB1 GOLM2 GPATCH2 GPATCH8 GPBP1 GPBP1L1 GPCPD1 GPD1L GPD2 GPHRB GPI GPR107 GPR155 GPR174 GPRIN3 GRAMD1B GRAMD2B GRB2 GRIPAP1 GRK2 GSAP GSE1 GSK3B GSR GTF2E2 GTF2I GTF3C2 GTPBP10 HADHB HAPSTR1 HBS1L HDAC1 HDAC4 HDAC7 HDLBP HEATR5B HECA HECTD4 HELB HELZ HERC1 HERC6 HERPUD1 HEXD HGSNAT HIBADH HIBCH HIP1 HIPK1 HIPK3 HIVEP2 HIVEP3 HK1 HLA-A HLA-B HLA-C HLA-E HLA-F HM13 HMBOX1 HMCES HMGB1 HNRNPA2B1 HNRNPC HNRNPD HNRNPDL HNRNPF HNRNPH1 HNRNPK HOOK3 HP1BP3 HPS3 HS2ST1 HS3ST3B1 HSH2D HSP90AA1 HSP90B1 HSPA9 HYCC2 IBTK ICOS IDH2 IFFO2 IFI16 IFI44 IKBKB IKZF1 IKZF2 IKZF3 IL16 IL17RA IL18R1 IL18RAP IL4R IL6R IL6ST IL7R ILF3 ILKAP IMMP1L IMMP2L INPP4A INPP4B INPP5A INTS10 INTS6 INTS8 INVS IP6K1 IP6K2 IPCEF1 IQGAP1 IQGAP2 IQSEC1 IRAK4 IREB2 IRF1 IRF3 ISG20 ITFG2 ITGA1 ITGA4 ITGAE ITGAL ITGB2 ITGB3BP ITK ITM2B ITPK1 ITPR2 ITPR3 JADE2 JAK3 JAKMIP2 JAZF1 JMJD1C JUN JUND KANSL1 KANSL2 KAT2B KAT6B KAT7 KATNAL1 KCMF1 KCNAB2 KCNQ1 KCNQ5 KCTD20 KCTD7 KDM2A KDM2B KDM4B KDM4C KDM5C KDM6A KDM7A KHDC4 KIAA0513 KIAA0825 KIAA1217 KIAA1328 KIDINS220 KIF13B KIF1B KIF21A KIFAP3 KIZ KLC1 KLF12 KLF13 KLF6 KLF9 KLHDC1 KLHDC4 KLHL5 KLRC1 KLRC2 KLRC3 KLRD1 KLRG1 KLRK1 KMT2B KMT2D KMT5B KPNA3 KPNA5 KPNA6 KPNB1 KRABD5 KRCC1 KRIT1 KRR1 KRT15 KSR1 KTN1 LARGE1 LARP1 LARP4 LARS1 LASP1 LAT LCK LCOR LCORL LCP1 LCP2 LDAH LDB2 LDLRAD4 LEF1 LEMD3 LENG8 LIMD1 LIMS1 LINS1 LITAF LLGL2 LMBR1 LMBRD1 LMF1 LMNA LNPEP LONP2 LPGAT1 LPIN1 LPIN2 LPP LRBA LRIG1 LRIG2 LRRC8D LSP1 LTBP3 LTN1 LUC7L LUC7L3 LY9 LYN LYPLA1 MACF1 MAEA MAF MAGED1 MAGI1 MAGI3 MALT1 MAML1 MAML2 MAN1A1 MAN1A2 MAN1C1 MAN2A1 MAP2K4 MAP2K5 MAP3K14 MAP3K7 MAP3K8 MAP4K1 MAP4K3 MAP4K4 MAPK1 MAPK8 MAPK8IP3 MAPKAPK2 MAPRE2 MARCHF6 MARCHF7 MARF1 MARK2 MARK3 MARK4 MAU2 MAVS MBD5 MBNL1 MBNL3 MBP MBTD1 MCC MCCC2 MCF2L2 MCM3AP MCM9 MCOLN2 MCTP2 MCU MDFIC MDM2 MDM4 MED13L MED4 MEF2C MEF2D METTL15 METTL16 MFSD6 MGAT4A MGAT5 MGMT MGRN1 MGST3 MIA2 MIB1 MICAL3 MICU1 MIER1 MINDY3 MINK1 MKLN1 MKNK1 MLLT3 MLLT6 MLPH MMP24OS MMS19 MMS22L MOB3A MORF4L1 MPHOSPH8 MPP7 MPPE1 MPRIP MR1 MRE11 MROH1 MRPL3 MRPS28 MRTFB MSH3 MSL2 MSN MT-ATP6 MT-CO2 MT-CO3 MT-ND3 MT-ND4 MTA3 MTCH1 MTERF1 MTERF4 MTG1 MTM1 MTMR10 MTMR14 MTMR8 MTOR MTPN MTR MVB12B MX2 MXD4 MYBL1 MYBPC1 MYCBP2 MYH9 MYL6 MYLIP MYO15B MYO18A MYO1E MYO1F MYO1G MYO6 MYO9A MYO9B N4BP2 NAA15 NAA16 NAA50 NAALADL2 NAP1L1 NAP1L4 NARS2 NASP NAV2 NBAS NBEAL2 NBN NBPF12 NCALD NCAM1 NCBP1 NCBP3 NCK1 NCK2 NCOA1 NCOA2 NCOA3 NCOR1 NCOR2 NDE1 NDUFA10 NDUFS4 NDUFV1 NDUFV2 NECTIN3 NEDD9 NEK10 NEK7 NELL2 NFAT5 NFATC2IP NFE2L2 NFIA NFIB NFIC NFKB1 NFKBIA NFKBIZ NFX1 NHERF1 NIBAN1 NIPBL NISCH NKTR NLK NLRP1 NME7 NMT1 NMT2 NNT NOL4L NOP58 NPAT NPC1 NPEPPS NPHP3 NPLOC4 NPM1 NPTN NR1D2 NR3C1 NR3C2 NR4A1 NRIP1 NSD2 NSD3 NSMCE2 NSUN2 NSUN6 NT5DC1 NUBPL NUGGC NUMA1 NUMB NUP107 NUP153 NUP205 NUP210 NUP54 NUP93 NVL OARD1 OBSCN OCIAD1 OGA OGFRL1 OLA1 OPA1 OPTN ORC5 ORMDL1 OSBPL10 OSBPL8 OTUD4 OXCT1 OXNAD1 OXR1 P2RX4 P2RY8 P4HB PABPC1 PABPN1 PACS1 PACS2 PACSIN2 PAFAH1B1 PAG1 PAIP2 PAM PAM16 PAN3 PAPOLA PARD3 PARG PARN PARP12 PARP8 PARVG PATJ PBRM1 PBX1 PBX3 PBX4 PBXIP1 PCED1B PCGF5 PCM1 PCMT1 PCNT PCNX1 PCNX2 PCNX4 PDCD10 PDCD4 PDCD6IP PDE4B PDE4D PDE4DIP PDE6D PDE7A PDGFD PDLIM5 PDPK1 PDS5B PDSS2 PEAK1 PECAM1 PELI2 PFKP PGGHG PGGT1B PHACTR4 PHC3 PHF12 PHF14 PHF21A PHF3 PHIP PHTF2 PHYKPL PI4KA PIAS1 PIAS2 PIBF1 PICALM PIEZO1 PIGG PIGK PIGL PIGN PIGU PIK3AP1 PIK3C3 PIK3CA PIK3CD PIK3CG PIK3IP1 PIK3R1 PIK3R5 PILRB PIP4K2A PIP5K1A PISD PITPNA PITPNC1 PJA2 PKP4 PLAC8 PLCB1 PLCG1 PLCG2 PLCL2 PLD3 PLEC PLEKHA1 PLEKHG1 PLPP1 PNISR PNKP PNN PNPLA8 PNRC1 POC1B POGZ POLR1D POM121 POT1 POU2F2 PPARD PPFIA1 PPHLN1 PPIA PPIG PPM1A PPM1B PPM1L PPP1CB PPP1R10 PPP1R12A PPP1R13B PPP1R16B PPP1R2 PPP2R2A PPP2R2B PPP2R5A PPP2R5C PPP3CA PPP3CB PPP4R2 PPP4R3A PPP6R1 PPP6R2 PPP6R3 PRDM1 PREX1 PRH1 PRKAA1 PRKACB PRKAG2 PRKAR2A PRKCA PRKCE PRKCH PRKCQ PRKD2 PRKRIP1 PRKX PRMT2 PRMT3 PRPF40A PRR12 PRR5 PSD4 PSMA1 PSMD1 PSME4 PSPC1 PSTPIP1 PSTPIP2 PTAR1 PTBP2 PTBP3 PTCD3 PTEN PTER PTGDR PTGER4 PTGES3 PTK2 PTK2B PTP4A2 PTPN1 PTPN13 PTPN2 PTPN22 PTPN4 PTPN9 PTPRC PTPRE PTPRG PTPRK PTPRM PTTG1IP PUDP PUM2 PURA PYHIN1 QKI QRICH1 QTMAN R3HCC1L RAB11A RAB11FIP1 RAB11FIP2 RAB11FIP3 RAB21 RAB27A RAB27B RAB28 RAB3GAP2 RABEP1 RABEP2 RABGAP1L RABGEF1 RABL6 RAC1 RAD51B RAD9A RAI1 RALA RALGAPA2 RALGPS1 RALGPS2 RANBP10 RANBP9 RAP1A RAP1B RAP1GDS1 RAPGEF1 RAPGEF2 RAPGEF6 RASA1 RASA2 RASA3 RASGRF2 RASGRP2 RASSF3 RBBP4 RBM10 RBM17 RBM19 RBM25 RBM26 RBM4 RBM47 RBM5 RBM6 RBMS1 RBMS3 RBMX RCAN3 RCOR1 RDX REL RELCH REPS1 RERE RESF1 RFX3 RFX7 RHBDD1 RHBDF2 RHEB RHOH RIC1 RICTOR RIF1 RIN3 RIOK3 RIPOR2 RLF RNASEH2B RNASET2 RNF121 RNF125 RNF13 RNF130 RNF144A RNF145 RNF157 RNF168 RNF216 RNF4 RNGTT ROCK1 RORA RPAP2 RPL11 RPL13 RPL13A RPL15 RPL17 RPL18 RPL19 RPL21 RPL23A RPL24 RPL26 RPL27A RPL28 RPL3 RPL30 RPL31 RPL32 RPL34 RPL35 RPL36A RPL37 RPL37A RPL39 RPL41 RPL7A RPL8 RPL9 RPLP1 RPLP2 RPS12 RPS14 RPS15 RPS16 RPS18 RPS19 RPS2 RPS20 RPS21 RPS23 RPS24 RPS25 RPS27 RPS27A RPS28 RPS29 RPS3 RPS3A RPS6 RPS6KA2 RPS6KA3 RPS6KC1 RPS8 RRAS2 RRBP1 RREB1 RSBN1 RSPRY1 RSRC1 RSRC2 RSRP1 RTF1 RTN4 RTTN RUBCN RUFY1 RUNX1 RUNX2 RUNX3 RYBP RYK S100PBP SACM1L SAMD12 SAMD3 SAMD4B SAMD8 SAMD9L SAMSN1 SAP30BP SAR1A SARNP SASH3 SAT1 SBNO1 SBNO2 SCAF8 SCAI SCAMP1 SCAP SCAPER SCFD2 SCMH1 SCML4 SDCCAG8 SEC11A SEC22B SEC23A SEC24B SELENOO SELENOT SEMA4D SENP1 SENP5 SEPTIN1 SEPTIN6 SEPTIN7 SEPTIN9 SERBP1 SERGEF SERINC5 SERPINB9 SERTAD2 SESN1 SETBP1 SETD7 SF1 SF3B1 SF3B3 SFI1 SFMBT1 SFMBT2 SFT2D2 SGMS1 SGPP1 SGSM2 SH2B3 SH2D3C SH3BGRL SH3BP5 SH3GL1 SH3GLB1 SHISAL2A SHOC2 SHPRH SIDT1 SIGIRR SIK2 SIPA1L1 SIPA1L3 SIRAL2 SKAP1 SKI SKIC3 SKIL SLA SLAIN2 SLAMF6 SLC10A7 SLC12A2 SLC16A7 SLC17A5 SLC23A2 SLC25A13 SLC25A17 SLC25A25 SLC25A36 SLC25A37 SLC25A42 SLC25A46 SLC2A3 SLC30A5 SLC30A7 SLC35D1 SLC35E2B SLC38A1 SLC38A10 SLC38A2 SLC39A10 SLC39A11 SLC44A2 SLC4A4 SLC4A7 SLC7A5 SLC7A6 SLC7A6OS SLCO3A1 SLF1 SLFN12L SLFN5 SLK SLMAP SLTM SMAD2 SMAD4 SMAP1 SMAP2 SMARCA2 SMARCA4 SMC3 SMCHD1 SMG6 SMG7 SMIM14 SMIM7 SMURF2 SMYD3 SND1 SNRK SNRNP200 SNRNP70 SNTB1 SNTB2 SNTG2 SNX13 SNX14 SNX19 SNX25 SNX29 SNX3 SNX6 SOAT1 SOD2 SOS1 SOS2 SOX5 SP100 SP4 SPAG9 SPECC1 SPEF2 SPEN SPG7 SPIDR SPIN1 SPON1 SPON2 SPOPL SPTAN1 SPTBN1 SQSTM1 SRBD1 SREBF2 SREK1 SRGAP2 SRGAP3 SRPK1 SRPK2 SRRM1 SRRM2 SRRT SRSF11 SRSF2 SRSF5 SRSF6 SRSF7 SSBP3 SSBP4 SSH2 ST3GAL1 ST6GAL1 ST6GALNAC3 ST8SIA1 ST8SIA4 STAG2 STAMBPL1 STARD9 STAT2 STAT3 STAT4 STAT6 STAU2 STIM1 STIM2 STK17B STK24 STK38 STK39 STK4 STK40 STRN3 STT3B STX12 STX16 STX7 STXBP5 SUCLG2 SUCO SUFU SUGP2 SUMF1 SUMF2 SUN1 SUN2 SUPT3H SUPT6H SUPV3L1 SUZ12 SVIL SYMPK SYNE1 SYNE2 SYTL1 SYTL3 SZT2 TAB2 TAF1 TAF11 TAF15 TAF1D TAFA1 TAGAP TANC2 TANGO6 TANK TAPBP TARDBP TARS3 TASOR TASOR2 TASP1 TAX1BP1 TBC1D1 TBC1D10C TBC1D19 TBC1D22A TBC1D2B TBC1D4 TBC1D5 TBC1D9 TBCA TBCD TBCK TBL1X TBL1XR1 TBXAS1 TCF12 TCF25 TCF4 TCF7 TCF7L2 TDG TDRD3 TENT2 TENT4A TENT5C TET2 TET3 TEX14 TFG TFRC TG TGFB1 TGFBR1 TGFBR2 TGIF2 TGOLN2 THADA THEMIS THRAP3 THSD4 TIA1 TIAM1 TIAM2 TIPARP TLE1 TLN1 TM9SF3 TM9SF4 TMC6 TMC8 TMCC1 TMCO4 TMEM116 TMEM123 TMEM135 TMEM14B TMEM154 TMEM161B TMEM164 TMEM165 TMEM200A TMEM259 TMEM260 TMEM59 TMEM63A TMEM65 TMLHE TMSB10 TMSB4X TMX2 TMX4 TNFRSF10A TNFSF8 TNIK TNIP1 TNIP3 TNK2 TNKS TNPO3 TNRC18 TOM1L2 TOP2B TOP6BL TOX TP53BP2 TPCN1 TPD52 TPM1 TPM4 TPP2 TPRG1 TPT1 TRA2B TRABD TRAF1 TRAF3 TRAF3IP3 TRAF5 TRAK1 TRAK2 TRAM1 TRAP1 TRAPPC10 TRAPPC8 TRDMT1 TRERF1 TRIM22 TRIM24 TRIM26 TRIM33 TRIM38 TRIM56 TRIO TRIOBP TRIP12 TRPM2 TRPS1 TSC2 TSC22D1 TSC22D3 TSC22D4 TSEN15 TSEN54 TSHZ2 TSLIG1 TSPAN14 TSPAN5 TSPYL2 TTC13 TTC19 TTC39B TTC39C TTC6 TTC7A TTLL3 TTLL5 TTN TUBGCP2 TUG1 TUT7 TXK TXLNG TXNDC11 TXNDC15 TXNIP TXNL1 TYK2 TYW1 TYW1B UBA6 UBAC2 UBAP1 UBAP2 UBAP2L UBASH3A UBASH3B UBC UBE2B UBE2D2 UBE2D3 UBE2E2 UBE2E3 UBE2G2 UBE2I UBE2L3 UBE2R2 UBE2V1 UBE4B UBL3 UBN1 UBQLN1 UBXN2A UBXN4 UFL1 UGGT1 UGP2 UHMK1 UHRF2 UIMC1 ULK4 UMAD1 UNC13D UNKL UPF2 UPF3A UPF3B URGCP URI1 USO1 USP12 USP14 USP15 USP20 USP22 USP24 USP25 USP3 USP34 USP36 USP4 USP42 USP47 USP9X UST UTRN VAPB VAV1 VAV3 VEZT VIM VIRMA VKORC1L1 VMP1 VOPP1 VPS13B VPS26A VPS29 VPS41 VPS4B VPS53 VPS54 VPS9D1 VRK1 VRK2 VTA1 VTI1A VWA8 WASHC1 WASHC3 WASHC4 WASL WBP1L WDFY1 WDR37 WDR7 WDR70 WDSUB1 WIPF1 WIPF2 WNK1 WSB1 WWOX WWP1 XAF1 XBP1 XKR6 XPA XPO4 XPO6 XRCC4 XRCC5 XRN2 XRRA1 YES1 YPEL1 YPEL5 YTHDC2 YWHAE YWHAG YWHAQ YWHAZ YY1 YY1AP1 ZAP70 ZBTB1 ZBTB16 ZBTB20 ZBTB37 ZBTB38 ZBTB4 ZBTB40 ZBTB7A ZC3H13 ZC3H18 ZC3H7A ZC3H7B ZC3H8 ZC3HAV1 ZCCHC17 ZCCHC7 ZDHHC14 ZDHHC21 ZEB1 ZEB2 ZER1 ZFAND3 ZFAT ZFP36 ZFP36L1 ZFP91 ZFX ZFYVE9 ZHX2 ZKSCAN1 ZMAT1 ZMYND11 ZNF101 ZNF107 ZNF141 ZNF148 ZNF248 ZNF251 ZNF26 ZNF274 ZNF276 ZNF277 ZNF280D ZNF331 ZNF335 ZNF33B ZNF37A ZNF394 ZNF407 ZNF43 ZNF438 ZNF44 ZNF493 ZNF506 ZNF518A ZNF544 ZNF592 ZNF609 ZNF611 ZNF638 ZNF644 ZNF652 ZNF655 ZNF678 ZNF700 ZNF708 ZNF710 ZNF718 ZNF75A ZNF76 ZNF780B ZNF782 ZNF800 ZNF827 ZNF83 ZNF831 ZNF875 ZNRF1 ZNRF2 ZSWIM6 ZXDC

Column: mmc4.xlsx-Sheet1-Unnamed_1
Caption: providing spatial information for 161,241 trans-male and 156,842 cis-female cells (Figures 1C and S1C; **Table S3**)  Table S3. Antibodies used with the CODEX system for analyzing tissue microarrays, related to Figure 1
Genes (34): ADCY2 AR AREG AZGP1 BATF CD36 CD68 CTNNB1 CUX2 CXCL13 EGFR ENAH ESR1 FN1 INSR KRT23 KRT8 KYNU LAMA2 LAMB1 LNX1 LYVE1 NR4A1 OXTR PDPN PECAM1 PGR PLIN1 PTPRC RPSA RYR2 SLPI THBS1 TP63
